Gene lists read by software from the paper's tables and supplementary files (Rummagene). Names were converted to human gene symbols, whatever the organism studied; row order is not kept.

Genes (33): ACO1, AURKA, BATF3, BCL2L1, BCL3, BRD2, CASP7, CDK6, CHD2, DAD1, DMRT1, GATA3, HLX, IRF4, ITGAV, JAK3, KPNB1, MTMR6, MYC, NAMPT, NFAT5, NFATC1, NKX2-2, PIM3, ROCK1, RORC, SIX1, SMAD4, ST18, SUDS3, TCF19, TPX2, WWOX
Column: oncotarget-11-3208.nxml--Gene
Caption: the activities of all genes located in genomic regions targeted by copy number alterations. **Table 1**  Copy number alterations in ALCL cell linesRORCmiR135bBATF3HLXITGAVIRF4TCF19BRD2CDK6NAMPTST18MYCDMRT1LOC401497ACO1GATA3CASP7SUDS3MTMR6DAD1SIX1CHD2NFAT5WWOXSTAT3KPNB1VMP1/miR21ROCK1SMAD4NFATC1JAK3BCL3NKX2-2BCL2L1TPX2AURKAPIM3

Paper: PMC7456612
